Paper: PMC12178937 (part 3 of 4)
Gene lists read by software from the paper's tables and supplementary files (Rummagene). Names were converted to human gene symbols, whatever the organism studied; row order is not kept.

Column: mmc6.xlsx-L_AKAP12_KDvsD_AKAP12_KD_deg_al-gene_id
Genes (1192): MAP3K1 ATP13A3 RLF RASD1 CFP PRPF38B SPAG8 REM1 ZXDB CHKA COPB1 PPARA SLAIN2 ARID3B DLX5 C11orf91 CHST1 ASB13 ACTR1B CCDC127 RALA BORCS5 EID2B ADNP2 RAE1 ATG101 MSANTD4 CDV3 ZNF710 TMEM121 DUSP7 DR1 MTCP1 SAMD3 PPP1R10 UPF3B NXPE3 RRAGC KITLG LRRC4C MPI GNL3 HNMT ZBTB38 SLC33A1 TENT4A ZNF770 LOC112694756 ADPRHL1 OGFOD2 CCNG2 GID4 ZNF644 SUOX BRPF1 AEN ZBTB48 CLDND1 WDR26 MRPL34 SC5D MAPK8 SIAH2 SLC25A34 CHAC1 SDE2 RFX5 TSPYL2 UBAP1 SLC39A14 CEBPB RIMKLB OTULIN OTUD3 ZNF317 TRPM7 PPIF ANKRD12 TMED5 COQ10B LRRTM2 LIN54 CAPRIN2 ZFP36L1 ZNF844 PLEKHM1 ZNF283 TMEM203 EAF1 KHDC4 L3MBTL1 SLC25A33 USP12 TOP3A SPATC1L MAMSTR C3orf70 ZNF662 SQLE SGMS2 TRIB1 CAMSAP2 MAP1LC3B KLHL15 ZNF827 RGPD6 RNF111 KDSR INSIG1 TRIM66 PRDM2 ZNF526 PIGF TMEM94 HSPD1 TMEM236 SLC3A2 CHST2 GKAP1 NUDT10 ANKRD17 FSD1L GNA13 TENT5C LEMD3 ZNF134 PAK2 VPS33B GTF2B GNL2 MAPK6 RBM39 NCR3LG1 LIAT1 SETD5 SMIM20 SPRY1 AK6 RCCD1 JUNB ZNF687 TRAM1L1 PSPN MNT SYDE1 BACH1 ZNF581 USP38 NFIL3 WNT9A TCP1 JMY FBXW11 PPP4R2 ARL8B ITPRIPL2 PARL GSR PPOX HYPK ANKRD27 SLC19A2 SRP68 POLL SRSF7 ZKSCAN4 FAM43A TRPT1 SLC38A2 SPINDOC DDX39A DMAP1 SNX3 VGLL4 MOSMO ETV6 B3GALT2 WDR33 ZNF614 GET4 LPIN1 GPATCH2L NR2F1 FANCM NBPF19 GJC2 PERCC1 FNIP2 CCDC106 STX1A IPMK FAM110A CPSF6 CSNK1A1 PAPOLA CSRNP3 XIAP ZNF229 PIGQ SMAD4 JMJD6 EHMT2 CCDC117 CLDN2 CX3CL1 BRICD5 TINCR HERPUD1 SNX16 MECR TOR1AIP1 SPMIP1 PGM3 ANXA10 KLHL28 POLR3D PFAS EIF4EBP2 RTL1 SP140 TGIF1 CYP1B1 HYCC2 DNAJB1 CYLD KCNE5 CBLB ABHD15 DUSP1 COL20A1 HMGCR DERL2 NEMP1 PNPLA8 SLC2A3 TXNL4B COX11 NOLC1 OSBP ZFYVE1 RTL8A STEAP4 GPR75 NRIP2 GNPNAT1 TRIM16 ECPAS RLIM MSANTD3 ZNF773 NLRP3 RCOR1 BANP SDF2L1 PPP1R15A WEE1 PIK3IP1 NMRAL1 FAM53C GOLGA3 KLHL24 CNTRL BCAS1 PHF23 BRF1 FKBP4 IST1 KRABD4 DNAJC3 GOLPH3 ZNF792 ETAA1 SLU7 PIGA TRIB3 FOSL2 ZNF791 DNAJA4 ZNF473 RYBP MACROH2A2 SLC27A3 FBXW12 PTGES3 CC2D1A CDKN2AIP HEY1 TIPARP ZFX KRT80 OSBPL5 OTUD1 PPP1R3B SOX13 BRD2 DYRK3 UBXN7 CSNK1G1 SPAG9 CCDC87 NOCT TAB1 TFEB FHDC1 STX1B PPM1D PCF11 E2F6 AMOTL2 HELZ SPTY2D1 MSANTD7 NHLH1 PAFAH1B1 DNAJB6 BOLA1 NCBP2AS2 KANSL1L RIMBP2 EIF2AK3 RNF168 PIGM AOC2 ZNF264 PRMT6 EXOC5 DERL3 KCMF1 MEIS1 CRLF3 C6orf136 PSD3 IKZF5 HIPK2 ZXDC AHSA1 GATC SBNO1 SMUG1 ZFP36 MTF1 KLF7 RAB4B HSPH1 FBXL22 RIOK3 EIF5 NAB2 RILPL2 NUP153 SLC9A1 RAB1A UBL3 UNC13D PITPNB ACOT2 NCOA5 OSGEPL1 ZNF169 RNF185 SLC35E1 TSC1 C16orf86 ARHGAP20 PLA2G4A KLF6 DNAJC2 TRA2B UBN1 WHAMM MFNG EIF3A MOB2 ZDBF2 QTRT1 TRIM46 HIC2 HSPA8 TUBA1A NAA30 HSPE1 UBE2B FBXL8 TOB2 ZCCHC2 PROSER3 RASL11A LOC102724428 PDXDC1 VMAC FOXC2 CYCS CNBP DNAJA1 TUBG2 HSPA1B YTHDC1 RAB21 ATF3 HMGCS1 MAP10 AKNA NXPH3 TMEM74 IFT70A CDKN1A CREBRF UBL7 CRIP1 TADA3 CRIPT DUSP4 MEF2A SLK ZNF488 LRRC75B NFE2L2 CYP51A1 ZDHHC18 ODC1 ZNF345 ESCO1 CRKL MAP4K2 RNMT RC3H2 PURB PEX10 TOPORS ZNF37A SPEN VPS54 ENTPD7 SYBU CAVIN2 MAST4 BARD1 PYCR3 CSGALNACT2 TJP3 USPL1 POLR2C SYT15 NTHL1 ARID4B CLCF1 SERTAD1 FJX1 COG3 TAF7 NPR2 TRA2A UBALD2 ATPSCKMT XPA UBE2D3 APPBP2 RAB9A DUSP14 E2F7 H6PD TIPE1 CACYBP TNFSF9 FXR1 DCPH1 BLOC1S6 YIPF5 FOXN2 BRPF3 PRR22 SPATA6L MED26 LATS2 DNTTIP2 PANK2 STK11IP POLA2 MAPK14 P2RY2 ZMYM3 ZNF596 SKP2 XBP1 EPC1 IFRD1 STC2 DNA2 PRDM4 SMAD3 BNIPL MISP APAF1 ZNF385B ARMCX1 HRCT1 ATG12 AZIN1 PLEKHF2 TBC1D22B RGS20 WDR20 BMP4 TBC1D2 C2CD2L TET1 BRF2 GOLGA4 TMEM263 C17orf67 PLSCR3 SUFU GFPT1 TFDP2 KYAT1 TYSND1 PCK2 AP1G1 ASNS INO80D SLC30A1 CFAP184 BDH2 NUP58 AKAP17A BAZ2A DHFR2 KIF1B UFM1 DUSP8 CDR2 TMEM70 APOLD1 CPEB2 HSPA1A TACO1 KCTD4 PPID GSDMB SLC25A38 TASOR2 CCDC184 UBQLN2 DHODH ELOVL5 CHORDC1 FRY RBM15 MSC MAP1B MANF HYKK ADGRE2 UBC SPMIP6 NUFIP2 VEGFD RCOR2 POC5 USP31 RSRC2 SOX9 UBE2J1 TMEM177 SLC17A5 ZNF234 MRNIP C17orf75 TMEM69 UBR4 MTCL2 KLHL2 ANKRD35 CCDC186 ITSN2 QRFP USO1 ZNF140 WTAP RCC1 PPP1R36 IKBKE ZNF189 NPC1 PPP1R15B SPACDR CDR2L SLC35A2 CAMK4 ZNF417 SETD1B SEC16A ZBTB33 TCAP HLX SNORC FBXO33 AP3S2 ADAMTS13 SNAI1 PLPP6 SAFB2 AFTPH TSEN2 PTGES2 FUZ ACP6 NR0B1 PPP1CB CRK PPP4R3A SAMD8 ADRA1B GZF1 DDX6 PCDHB6 CLINT1 FER1L6 KLLN HAUS5 ATP6V1A TMEM170A THBD SENP5 OXLD1 ACCS ZHX2 KCNJ14 TGIF2 CHMP1B ZFAND5 PPFIA4 PYCARD CCNL1 THAP2 DUSP16 CCNT2 HNRNPH2 ZNG1C PDXK ARIH1 DENND4A IPO7 AGO2 HIPK3 TMEM107 TBC1D20 PPL RORA TMF1 MAX IL6R TXNIP ADAM8 TAF5L NUDT22 PAIP2 PKNOX1 STEAP2 ATF2 SOX18 LSM10 GRHL3 ZNF451 PIM3 GPAT3 CPA5 CSTF1 ARMCX3 KBTBD8 LZTS1 CD7 DENND2B PDF ZBTB5 VASN SIRT1 DGKE SIX4 UTP18 DUSP3 NAA50 IQCC TRIM6 ZNF821 FAM222A MAFG ZNF263 PITHD1 SIDT2 RC3H1 MPHOSPH10 KLF3 TNKS2 HMOX1 ZNF823 TAS2R31 FAM124A SERTAD3 SQSTM1 ETS2 YWHAG SNX15 ZNHIT2 RIPOR2 EP300 CACUL1 LRIF1 HBP1 AHCTF1 RBBP6 SLC22A13 C1GALT1C1L FANCF ARL6IP1 RAP1B CDC34 ARC GDF15 PRMT7 HSPA4L BHLHE40 POLG TMEM143 SUCO GPR180 CYP2R1 LARP4 SMCR8 ZNF654 ZBTB43 LYVE1 DNAJB4 MECP2 FBXO45 NXF1 ZNF550 RAB5A RIT1 TRIM23 EHHADH ZC3H12C SERF1A TXNRD1 DCP2 KLHL21 KCNE4 ZBTB7A SLC39A3 SYVN1 KCNIP2 LPIN2 NIPA1 RTKN DNAJB9 DHX15 SACS RNF6 TIFA DNAJC25 GCLM C1orf74 TPRN RIN1 CCDC93 JUN STAM RAB22A CASP3 MOCS1 HSP90AB1 NUDT18 GALK1 GPR88 CNOT4 ETNK1 TMEM268 ZSWIM6 SLC12A9 CMIP SLC33A2 ANKRD16 PRPF39 LOC128125822 AMACR COQ8B RIOK2 ZNF841 SEC24A PXMP4 HSP90AA1 TVP23B IKZF2 VCPIP1 UAP1L1 KLF2 SREK1 HSPA5 NPIPB13 PPP1R3C WDR43 INHA AKIRIN2 TPST1 TCEAL9 SERTAD4 SERTAD2 ZNF274 DUSP10 LSMEM1 TMCO6 TUBGCP5 EIF1AD TXN TAB2 PUM2 OSER1 KDM5B RP2 CALHM1 PDLIM7 BORCS8 DOLK RAB6A EDN1 AKR1C3 ORAI3 PLEKHG3 ATL2 GLI1 MED22 BTG2 PATZ1 AIMP2 ZBTB21 HAPSTR1 PLLP PRR12 C10orf88 EREG GAN PDGFB MAP4K5 PTPA LOC122539214 PIGZ DUSP11 NMD3 TRIM34 STAT5A OSGIN1 SYT14 SPATA2L ZCCHC14 AFF4 NHLRC4 PHF24 CLN8 SREK1IP1 CCSER2 ZNF692 KDM2A DKC1 MRI1 RELT SERP1 CAMK2G CLBA1 ING1 ZNF84 UBAC1 STX10 VPS26A CYP27B1 TIGD2 TMEM234 CHMP6 TTLL1 DDX3X SWAP70 ZNF667 ZFAND2A TBX3 IQCN ADCK2 PANK3 SLC44A3 GOSR1 SPATA20 WFIKKN1 CSRNP1 RAB36 TRMT11 BTBD2 PPRC1 PFKFB3 ATP2A2 DCP1A HSPA1L ABHD3 VPS35 ETS1 PRPF40B PTGFR FKBPL ZNF324B MOB3C CCNT1 INAVA ZNF665 SMNDC1 ZNF394 PSRC1 YRDC GDNF SETSIP ARHGAP27 CRY1 PPP3R1 NRAS SIX1 LYSMD3 TRERF1 ELOA LRIG3 DLG3 SHISAL1 CEBPZ RANBP2 PIP4P1 NRSN2 VPS37A METTL17 FNBP4 MAFF PIK3R3 IRF2BP2 DUSP5 TLR8 PRRC1 PGD SACK1G CDC37L1 TDRD12 SPART PALM3 ZNF432 TMEM223 MAT2A FBXO30 ETV3 SGK1 IRAK1BP1 KDM6B SALL2 LACTB SKIL PCSK4 EIF3J STIP1 PLD2 SRSF10 CENPV PLEKHA2 C8orf58 SLC25A25 ZBTB41 HEATR5A SLC7A4 TNK2 NAA80 ZBED4 SCART1 HECA SEC24B INTS9 GMEB2 ZNF30 ARHGAP21 FEM1C RAB3GAP2 AMMECR1L KDM6A A1CF LONRF3 HSPA6 PLEKHA3 ZNF460 USP36 CHRNA10 UBXN4 BOD1 TMEM39A RAB33B SLC22A1 TEDC2 ALG2 FASTKD5 LURAP1 PPP4R3B TIGD5 SLC24A1 ZNF24 DNAJC16 LAMTOR3 ZNF275 YY1 TSC22D2 AZIN2 TENT4B TKT ABCB6 THAP8 KLF16 FZD4 SS18L1 MYG1 CREB1 TXNL1 INHBA MSL1 NMT2 NDEL1 KCTD7 JOSD1 EDEM3 SWSAP1 HESX1 CPEB4 SMG1 HECW2 SELENOS EIF4A2 PIM1 STRADA FAM24B ARL5B DEDD2 DEPP1 PRR16 ZBTB1 NLRX1 FEM1B DYRK1A STOML1 MIS12 ARMC5 MRPS24 CCAR1 SMAD5 SLBP TLNRD1 IDI1 SUGT1 G3BP2 YTHDF3 STX3 COX18 TFB2M WAC C9orf152 IER5 TERF2IP TBPL1 BAG5 MXD1 ZNF500 SPOPL IL11RA SFPQ SNIP1 FPGS HBEGF ZNF77 FCSK ACBD3 IFT81 IRF2BPL YTHDF1 SOWAHC ZNF638 DAB2IP GAS1 YTHDF2 PPP1R18 E2F3 OSBPL2 SMARCD2 FNIP1 PRDM8 TMEM42 CIRBP ANKRD34A PPP2CA AVIL FASTKD3 SELENOK KRABD3 BRD1 FRMD8 PRSS27 SRSF6 DNAJC30 S1PR5 SNX22 POLM GALT FBXO34 MORC3 HDAC10 ZNF805 ZBTB34 MACO1 ASB16 NT5DC1 ERN1 ATP6V1C1 GADD45A C9 DRD1 STAG2 AVL9 RB1CC1 PKD2L2 RAB35 PTGS2 PEX11B DNAJB2 ZBTB2 NPIPB5 CCDC181 MRPL16 BAG3 CREB3L4 SDCBP SPTSSB CNNM4 SRXN1 MED13 P2RY1 SF1 GOLT1B ASIC1 BLOC1S3 FOSB PRRC2C MKS1 ID3 LFNG BTBD7 TBC1D15 RMC1 AKR1C1 TADA2B RAPGEF5 SCYL2 ST13 SAFB ZNF547 RND3 UGDH KIF7 GPER1 FLCN SLC25A12 RFXAP KDM5A ST6GALNAC4 PHF1 LRRC58 TEX9 ARFGAP3 KCTD21 SPIN3 NR6A1 MCL1 MTX1 TNPO1 UBE2G1 PBX4 ZNF530 TSPYL4 NOXA1 MEX3C MIDN GNPDA1 UPF2 RCL1 TBC1D23 SOD1 PIK3CA MMACHC

Column: mmc6.xlsx-L_AKAP12_KDvsD_AKAP12_KD_deg_al-gene_name
Genes (1188): H6PD PXMP4 CALHM1 VPS54 PPID GOLPH3 IST1 TADA2B GNPDA1 SLC22A1 LARP4 SNX3 COG3 RAE1 WFIKKN1 JMY NIPA1 DR1 CREB1 TMEM170A MEIS1 CRK S1PR5 ZNF37A DEDD2 CHAC1 ZNF385B FNIP1 FANCF KDSR PPP1R10 RIT1 ACBD3 B3GALT2 E2F3 DYRK3 STK11IP GOLGA3 PARL SLC12A9 ZNF596 AP3S2 PRPF39 TLNRD1 ZNF526 ZBED4 FBXL22 FXR1 KLHL21 UBR4 SP140 TASOR2 TBPL1 LATS2 SIX4 WDR33 DNAJA1 TPRN KCTD21 ZNF844 PRR16 SLC39A14 XPA HNRNPH2 ANXA10 APOLD1 EIF2AK3 CDR2L IQCN SLC22A13 OSER1 ZNF770 DUSP8 NDEL1 CCDC127 NCOR2 DDX6 OTUD1 C6orf136 IPMK ZFYVE1 TBC1D20 FBXO34 FBXO33 MAP10 PPP1R18 ZDBF2 IL6R CYP27B1 WDR26 TLR8 CACYBP CBLB ARIH1 ARHGAP27 OSBPL5 KDM6A FAM124A SACS SDF2L1 LRRC4C RAB6A ALG2 ZNF488 CC2D1A QRFP LZTS1 ATP2A2 COQ8B GOLT1B YY1 CAMK4 TBX3 EIF1AD NCOA5 SLC19A2 RAB35 ZNF140 CSRNP3 ZNF827 SHISAL1 TENT4A RNF185 INSIG1 FRMD8 LSM10 EDN1 GALK1 MCL1 TRERF1 AFTPH SMAD4 SMARCD2 GAS1 SLC9A1 SERTAD2 ADGRE2 TMF1 USP36 SOX13 SLC35E1 HSPH1 CCDC106 ITPRIPL2 DUSP5 FEM1B RBBP6 CAMSAP2 THBD DGKE ORAI3 TUBGCP5 SLAIN2 GJC2 NLRP3 TIPARP LIAT1 EIF3J TSEN2 PRPF38B SF1 NMD3 HBP1 HNMT HSP90AA1 FASTKD3 TMED5 NXPE3 MPI LYVE1 MISP SLK DDX3X PIGM INO80D RIOK3 MFNG RNF6 PLA2G4A LYSMD3 TFEB RAB5A TMEM263 CNOT4 ANKRD12 KDM5A CIRBP NTHL1 ZKSCAN4 SALL2 CDC37L1 ASB13 P2RY2 PSPN SENP5 RTL8A HIC2 GPR88 SOX9 AKR1C3 PDXDC1 TNFSF9 POLR2C PLD2 RCOR2 FOSL2 AKR1C1 CCDC87 ADAMTS13 TMEM94 SLU7 SUCO TIFA RTKN BACH1 SCART1 DHODH CYLD CAPRIN2 DNAJB2 DEPP1 HSPA8 SC5D MED26 KLF2 PPRC1 PANK2 ZNF614 SIAH2 TMEM177 BNIPL UBE2D3 SREK1 SNIP1 ZDHHC18 RB1CC1 UBN1 ZNF692 CCDC117 YTHDC1 ATP13A3 PPARA PRDM2 AP1G1 ZNF345 PURB SLC25A34 ZNF500 PIK3R3 POLA2 PIK3CA TERF2IP WNT9A CLCF1 KRABD3 ETNK1 ZFP36 PRRC2C ANKRD16 EHMT2 ADNP2 TXNL1 ZNF274 ZNF530 CNBP RIN1 ZBTB38 PFAS MED13 DNAJC3 CCSER2 RILPL2 ATL2 KCNE4 GID4 AIMP2 TRA2A JUNB PAPOLA UBXN7 USO1 NUP58 TSC22D2 MAP3K1 RFXAP BMP4 SRSF7 YRDC QTRT1 SMUG1 HECA ETS2 MED22 RIPOR2 DNAJB9 SERTAD1 CRY1 STRADA TRIB1 NMRAL1 MACROH2A2 PPP4R2 SPACDR ZFP36L1 CLBA1 FAM24B ARMC5 SAFB NAB2 PANK3 OTULIN MOCS1 PPL CEBPB EP300 RNMT SLC35A2 KCNIP2 TMEM69 CPA5 BAG3 MYG1 NHLRC4 SPATC1L FASTKD5 SLC44A3 SERTAD4 NUFIP2 NRSN2 NPR2 PLEKHA3 UAP1L1 UBE2B OSBP UPF2 CHMP6 MOB2 INTS9 JMJD6 ASB16 CSNK1G1 ACCS NXPH3 TNKS2 ZNF229 ACOT2 PRSS27 BRPF1 CLN8 GOSR1 TMEM74 POLR3D HSPA1L POLL RFX5 TMEM223 GET4 ZNF134 UBAC1 CYP2R1 UBALD2 PLSCR3 MXD1 OTUD3 SELENOS AEN HMGCR CSGALNACT2 MRNIP TRAM1L1 SQSTM1 CNTRL UTP18 RLIM ATF2 VCPIP1 KBTBD8 PPP1R3B MAFG HIPK2 TMEM121 TIGD2 UBE2G1 FHDC1 MAFF HSP90AB1 GPR180 TIPE1 PAFAH1B1 DRD1 BTG2 SLC30A1 MRPL34 BORCS8 AMACR STX1A MIDN LEMD3 DNAJC2 ZNF473 PALM3 ADRA1B ZNHIT2 MSANTD3 SPATA6L CFP PLPP6 SNAI1 ZNF324B DNTTIP2 EDEM3 E2F7 L3MBTL1 ARMCX3 KANSL1L PHF1 CDC34 SRP68 TJP3 TRIM66 SPTY2D1 RAB1A IPO7 NBPF19 OGFOD2 CPEB2 SLBP PIM3 CREB3L4 RALA FAM43A CSNK1A1 ZBTB21 RRAGC CSRNP1 RNF168 TRA2B CHST2 TGIF2 ATPSCKMT HBEGF ZNF263 TET1 UBL7 CPEB4 CRIP1 MORC3 TSPYL2 STX1B TRIM6 GKAP1 SREK1IP1 SUGT1 MSANTD4 SRSF10 FOSB ZBTB34 SLC25A33 CCNT2 ZNF451 PLEKHA2 SWAP70 SYT15 FRY STAT5A NAA50 PEX10 TACO1 SEC24A SPINDOC YTHDF3 NUDT10 INHA MOB3C UBXN4 PYCARD OSBPL2 WHAMM IKZF2 SETD1B LRIG3 REM1 GDNF WDR20 MAT2A ZBTB41 SERP1 TINCR PIK3IP1 NUDT18 CD7 ZNF581 WTAP TFDP2 PAK2 PPFIA4 MPHOSPH10 TMEM107 BOD1 KDM6B MTF1 COX11 PTGES3 TMEM143 YWHAG ARL8B RAB9A GPAT3 SMAD5 LRRTM2 ARID3B RORA VEGFD BLOC1S3 DOLK KCNJ14 ZNF638 SMNDC1 FKBPL KIF1B ZNF805 GALT RAB3GAP2 PKD2L2 COQ10B BRF2 TMEM236 C1GALT1C1L GDF15 ZNF667 MAP1LC3B ERN1 AVL9 GSDMB UBL3 IL11RA BRD1 ANKRD34A CACUL1 EIF3A VASN ARL5B PTPA ZNF264 CASP3 SBNO1 SGK1 GADD45A TPST1 LRIF1 GNL3 EREG CAVIN2 WAC DCP2 CLDND1 SETSIP BRF1 STAM SPMIP1 LURAP1 MAX NUDT22 CYP1B1 DNA2 VPS33B PRMT6 GMEB2 MRPL16 ZNF821 SLC27A3 BRPF3 PDLIM7 SMAD3 NLRX1 RTL1 CCDC181 SNORC TIGD5 CRLF3 LSMEM1 OSGIN1 PDGFB SRXN1 NR6A1 NOXA1 RASD1 ATP6V1C1 MSC LPIN1 SRSF6 SPAG8 GATC ZBTB1 POLM GFPT1 NPIPB5 CMIP IKBKE FKBP4 SLC25A38 SFPQ PATZ1 ZNF432 ARID4B G3BP2 KLF7 LPIN2 LFNG RIMKLB SS18L1 GNA13 HRCT1 EPC1 ZNF317 ANKRD27 FNIP2 ADAM8 PGM3 LRRC58 EAF1 ZNF550 UPF3B ZNF791 RAB21 ZNF77 KCNE5 STEAP4 TCEAL9 RC3H2 PUM2 ZBTB7A SWSAP1 SIX1 SLC3A2 CHMP1B SKP2 C9 RAB4B MAPK6 SPAG9 SIDT2 TXNIP CYCS PPP4R3B GZF1 SMCR8 ZNF84 CHKA VPS26A PIM1 DUSP3 THAP8 RBM15 PSRC1 OXLD1 MNT PBX4 ZFAND5 RAB33B PRPF40B OSGEPL1 COL20A1 DENND2B PNPLA8 TMEM42 DNAJC25 HEY1 TTLL1 HSPA1B SELENOK PRR22 TNK2 TRMT11 IFRD1 HELZ ODC1 RNF111 FBXO45 HSPA14 HSPA1A HSPA5 RBM39 JUN VPS37A ATP6V1A SLC2A3 KLF6 RSRC2 SLC7A4 DDX39A HSPA6 CREBRF C1orf74 DUSP11 TAB2 KLF16 BDH2 TRPM7 C17orf75 LACTB SMG1 POLG SAMD8 MAPK14 LRRC75B KLHL2 TBC1D22B ARHGAP21 PPP1R3C CNNM4 FZD4 SOX18 NPC1 CRIPT PPP1R36 ZNF823 FEM1C ELOVL5 MAST4 TEDC2 PRMT7 CPSF6 PIGF NFE2L2 DUSP7 NPIPB13 RLF TEX9 CCNG2 CEBPZ UNC13D RP2 CCAR1 KCTD7 PRRC1 TMEM268 FAM222A HYCC2 ELOA NAA30 AK6 PCSK4 GNL2 KITLG EXOC5 RYBP TXN CDKN2AIP XBP1 ABHD15 HAPSTR1 ZBTB48 CDV3 UFM1 KDM5B TXNL4B PPP1R15A TRPT1 TBC1D23 SPATA20 ZNF644 TDRD12 FSD1L ABCB6 ZNF662 PIGQ SPIN3 BAZ2A ST6GALNAC4 PGD FER1L6 PIGZ DERL2 PIP4P1 TAS2R31 BANP BORCS5 RC3H1 HMOX1 ZC3H12C TOR1AIP1 TADA3 SETD5 ZBTB43 ING1 AFF4 KIF7 JOSD1 GCLM TFB2M TRIM23 STX3 DUSP16 ZNF24 IRF2BPL DUSP1 BRICD5 MAP4K2 ZNF710 ARC SYT14 MANF PLLP EIF4EBP2 SOD1 YTHDF1 TMEM39A FBXW12 SAMD3 C8orf58 TMEM234 TOP3A TMCO6 NMT2 ASIC1 SEC24B NRIP2 GAN NHLH1 FBXL8 TSPYL4 ZNF234 MECP2 HSPD1 ZCCHC14 TCAP IFT81 HDAC10 AHCTF1 ETAA1 HSPE1 RCL1 ZFX FAM53C TAF5L GSR IQCC RAPGEF5 FPGS VGLL4 GPR75 NT5DC1 KRT80 HIPK3 FOXN2 ZNF30 ASNS TRIB3 DUSP14 NR2F1 AMOTL2 KLF3 SNX22 DHX15 CAMK2G ETS1 CCDC93 CFAP184 PPP3R1 FUZ PITPNB C10orf88 TMEM70 MTCL2 ARFGAP3 DLX5 PPOX TOB2 BRD2 MTCP1 TBC1D2 MEX3C PLEKHG3 ACTR1B DUSP4 IRAK1BP1 PAIP2 NRAS KCMF1 PCF11 DERL3 TXNRD1 ZCCHC2 C9orf152 BCAS1 TUBG2 HERPUD1 MAMSTR SLC17A5 ZNF654 TOPORS MRPS24 RGPD6 RANBP2 BARD1 GPATCH2L LAMTOR3 IFT70A NOLC1 AVIL BLOC1S6 MAP1B UBC MEF2A AKNA AKIRIN2 AMMECR1L TSC1 MTX1 VMAC NXF1 STOML1 AOC2 KLLN C2CD2L STC2 DKC1 ZBTB33 ZNF792 RCOR1 ECPAS MKS1 PCDHB6 SYVN1 PHF24 FBXO30 ZXDB NOCT CSTF1 SPRY1 PIGA UBQLN2 USP31 FAM110A YIPF5 TUBA1A FCSK ZNF460 PDF TKT TVP23B PRR12 C17orf67 MRI1 INAVA RGS20 SLC33A1 DAB2IP PHF23 UBE2J1 ZBTB5 THAP2 SPOPL BOLA1 CX3CL1 ST13 CDR2 APPBP2 PPM1D AGO2 PLEKHF2 EIF4A2 FNBP4 FOXC2 NFIL3 HESX1 SLC33A2 NR0B1 TCP1 ZNF394 CRKL CHORDC1 KYAT1 CCDC186 SPEN RCCD1 USP38 DENND4A SLC39A3 EIF5 COX18 SYBU HLX ARMCX1 DNAJC30 SERTAD3 PITHD1 CYP51A1 SMIM20 MOSMO CCNT1 ZXDC MIS12 GNPNAT1 POC5 EID2B CHRNA10 IER5 KCTD4 HYKK TRIM46 DCPH1 TRIM16 ZNF665 PPP2CA SLC25A12 E2F6 EHHADH ID3 HSPA4L PEX11B PTGES2 ETV3 HEATR5A TAF7 PYCR3 LONRF3 PROSER3 IKZF5 ACP6 ZSWIM6 TENT4B LIN54 WEE1 SLC38A2 KDM2A SPART KLHL28 RASL11A TENT5C NEMP1 SLC24A1 MSL1 ATG12 ANKRD17 CDKN1A ZNF547 SEC16A STIP1 HMGCS1 TRIM34 PCK2 SYDE1 MECR ZHX2 RAB22A PSD3 MAPK8 SIRT1 PRDM4 MACO1 RMC1 NCR3LG1 KRABD4 AZIN2 ZNF841 INHBA RAB36 PTGFR FANCM GTF2B MAP4K5 PLEKHM1 CHST1 ARHGAP20 SUFU FBXW11 ANKRD35 UGDH ZNF169 SNX16 NUP153 ZMYM3 NAA80 APAF1 ABHD3 C11orf91 PPIF GPER1 SPATA2L ATG101 CLINT1 TAB1 PFKFB3 CCDC184 RND3 DLG3 AZIN1 ZNF417 STAG2 GOLGA4 MT-ND1 TNPO1 C16orf86 SKIL NCBP2AS2 ZNF189 STX10 SAFB2 KLHL24 CLDN2 DCP1A BTBD2 FLCN DHFR2 ITSN2 PPP1R15B MMACHC PRDM8 UBAP1 SGMS2 SDCBP METTL17 COPB1 IRF2BP2 DNAJA4 HECW2 TBC1D15 DUSP10 PPP1CB RCC1 AHSA1 ADCK2 SPMIP6 WDR43 BTBD7 RELT SPTSSB USP12 ETV6 KLHL15 DNAJB6 BHLHE40 RIMBP2 ZFAND2A TMEM203 DNAJC16 ARL6IP1 ESCO1 ZBTB2 XIAP KHDC4 SDE2 ADPRHL1 SLC25A25 VPS35 SOWAHC ZNF687 DMAP1 STEAP2 DYRK1A GRHL3 ZNF283 DNAJB1 CENPV AKAP17A HAUS5 HYPK BAG5 ZNF275 A1CF RAP1B SERF1A CCNL1 SQLE FJX1 ZNF773 RIOK2 ENTPD7 PTGS2 C3orf70 DNAJB4 SUOX TYSND1 P2RY1 USPL1 SNX15 ATF3 YTHDF2 PDXK GLI1 SCYL2 SACK1G TGIF1 PKNOX1 IDI1 PPP4R3A

Column: mmc6.xlsx-L_MAFF_KDvsD_MAFF_KD_deg_all-gene_id
Genes (1323): TATDN3 SQSTM1 FAM50B PRPF39 DNAJB4 PNKD QRICH2 RAB9A ARL4A SPACDR GAS1 SEC24D ZNF608 SIX4 PLK3 C1orf52 KCTD4 DDX47 NUMBL FER1L6 TTBK1 MSC PIGA BRD3OS RFX5 ARIH1 TXNL1 ATP6V1C1 FNIP2 ARHGAP28 G6PC2 INSIG1 GPR150 PSMC3IP WNT8B RSRC2 GPER1 TCEAL9 SLC25A38 RB1CC1 TRAF4 NOP56 CRYAA ABCB6 SPRY1 SCRN2 DNAJA1 NPHP1 ALDH3A2 CGN VPS18 PPP2CA ZBED4 TEF GCSAM RBM15 PEX11B UBN1 TRIM16 EIF4A2 SLC38A3 HIVEP1 VASH2 SETD1B GDNF RHEBL1 IDI1 ZNF805 POLL ITPKA KPNA2 ZNF800 HBEGF PANK3 TARBP1 ILF2 UBFD1 IKBIP TBC1D20 HMGXB3 ZNF101 SAFB2 TPRN NCR3LG1 DEPP1 SOWAHD MEGF10 NRBF2 UBXN7 ZC4H2 PLEKHG3 DDX39A WDR20 CRTAM MRTFB TMEM81 ZBTB34 VWCE DUSP14 PET117 LYSMD3 TPST1 AHSA1 TLNRD1 GMPPB POLR3D PGD ZNF408 CTBP2 TRAPPC5 FOSB FRMD8 SLC35D3 CFP LPIN1 RASL11A C2CD2L NIT2 SPHK1 RAP1B ZNF696 FPGT TRIB3 HNRNPA2B1 ZXDC ARL8A DISC1 CYP46A1 RNPC3 NEMP1 PXDC1 KBTBD8 CENPV RWDD2B SDCBP GPN2 CXorf38 RHOB BLOC1S3 C17orf113 GASK1B DNAJC28 RYBP WIF1 HDDC3 SSX2IP ESF1 ABCC10 BOLA1 TIGD3 GCNT1 PIGC MACROH2A2 NAA30 JUND SENP5 AKR1C3 ODC1 ZNF396 DUSP8 SPIN3 RAB33B TOP3B ARMCX1 NHS HIC2 GMEB2 EDC3 HSPA5 CAMK4 APOE DUSP4 XBP1 CHMP1B DHX15 TSPYL4 CHST14 MEX3C CALHM5 ZNF419 SLC37A4 FXR1 GRAMD1B HYPK TMCO6 STAB2 KDSR GALK1 AKIRIN2 C16orf86 SLC29A1 RREB1 BRD1 SPART TTYH1 KLHDC8A SAFB UBE2O ARMC9 LRRC31 ZNF462 TRIM6 TBX6 ARR3 C9 VASN ZNF33B RRAGC HSPA1B TIPARP DCP2 CCDC191 NCOA5 ICA1L PCF11 RABL2A GUCY1A1 KIF7 CCDC190 VSTM5 ACVR1 CAMK2G SLC25A35 SPATA31H1 SYNPR SYBU IRAK1BP1 DOP1A EEF1AKMT4 ETS1 CAVIN2 MYO5B ZNF581 GPR37 PTGFR PIM1 NDRG2 AKAP6 ADM GABRG3 FRAT2 UNC5B MCL1 PROSER3 NIPSNAP3B CLIC2 BTG2 DNAJC25 GFPT1 MIMS1 MSL1 BAG3 STARD3NL TFE3 ZC3H12B RCC1 TMEM177 CORT GTF2B RAB36 SLC1A3 SLC25A27 OTUD3 ALKBH3 CRY1 CHRNA10 CCNT1 ATXN1L ATG101 IQCN WDR43 ETV3 ETNK1 AKAP1 STX5 PSPN ZNF345 SLC25A34 SRSF6 TRIM27 HAVCR1 C5AR2 NFE2L2 PGM3 TADA2B MYCN THYN1 DHX35 CLCF1 ANXA2R YTHDF1 MAST4 TRIB1 IRGQ EPN3 ATF3 KRT40 PBXIP1 PSMC6 GTF2H1 ZDHHC18 LARP4 DERL3 NHEJ1 ZFP36 ADORA1 SEC61G PLIN2 SLC43A2 PER1 THBD FRZB ANGPTL4 SEMA4B AKNA CPEB4 ZCCHC2 RHBDL1 KLF6 OSCP1 TNS3 MSANTD3 ELL NDEL1 DYRK3 ZNF641 ZNF451 ARF6 ABHD11 RASD2 RNF144B HNMT RALA SNAI1 TRA2A NUDT13 CNNM4 LRIG3 JMY SWSAP1 WHAMM LOC102724428 RELT CARMIL1 ZNF669 SLC35A2 MAP3K1 SLC7A8 INHA RAD9A UBE2C SPAAR RBM48 GTF2E2 GALT PCDH8 HYOU1 EIF1AD TAB1 FAM181B B3GALT9 TBPL1 RAB22A ZNF19 PPIF HSPBAP1 SRXN1 SPTY2D1 COX18 EXOG SNRPB2 NPM1 SERTAD1 ALKBH8 SSTR1 ZNF432 PLLP TTC34 FASTKD5 HNRNPAB ZNF263 ANKRD12 TOPORS PFKFB3 C14orf119 PRRC1 CYP27B1 PRPF38B ANKRD11 PPARA USP36 DYRK1A NOCT ANAPC4 JDP2 KDR SLAIN2 KLHL15 MSH4 NECAB2 PLEKHA3 ZNF563 SCYL1 TKFC NPIPB13 CHAC1 STX1B PURB ZNF692 NCBP2AS2 CCDC116 STRIP2 SLC27A6 KLHL3 SLC2A3 NANP COG3 C1QTNF7 FHDC1 TOB2 SIRT1 CYCS GCLC KCTD5 TERF2IP NXT1 MAFG DNAJB1 HRH4 MYO3B NR2E1 SCAF4 PLEKHM2 TRAM1L1 TSEN2 NCOA6 SLC19A2 JPH2 ZCCHC3 LMTK2 SOX9 HSP90AA1 TXNRD1 FAM117B ADAT2 SAMD11 GLA SRSF3 HECA CASP3 CCDC117 SPAG8 H3C8 ZBTB2 NMD3 MPI PACS1 MAPK6 TFDP2 INPP5B WDR31 ZNF780B MIDN GATAD2A PJVK DUSP7 DHODH MKS1 C17orf67 PPL MYC MANF METTL18 IKZF2 MAPK4 HERPUD1 SPATA2L SMCR8 PPID HPF1 DUS4L PDGFA PDXK ZFYVE1 SEMA4G GABRR2 SRSF7 NLRP10 PLEKHM1 LRRC59 EIF2AK3 NLRX1 TBK1 LSMEM1 TIGD2 PRR16 CENPN COQ3 PCSK2 AVIL FUT2 SNX10 AMH PTGES3 MNT TNPO1 BAZ2A COA7 CSGALNACT2 SDE2 MTPAP SERF1B MAT2A DNAAF3 RGS20 FBXO34 GADD45A SBNO1 FREM2 PARN RNF185 HEG1 GOLT1B YKT6 ANKRD34A TANK RIOK2 ASB6 AGGF1 UBE2Q1 ZNF136 DNAJB6 TTC14 MTCL2 SPATA33 IFT27 VPS26A ZFP36L1 BAALC NPY2R ZSWIM6 KCNJ10 MPPED2 CCNL1 DTX1 GAREM2 GPM6A DKC1 S1PR1 MRI1 VGLL4 TTLL5 DUSP5 OSBPL5 PDF PATZ1 TTL FKBP4 GCNA RAX MED10 POFUT2 C9orf152 IFT81 ZNF418 KLF2 CPT2 IER5 HLX MFNG HIPK3 ZNF844 CAMSAP2 JUN OR2A7 LYAR PCDHA9 RAB21 LIN54 TNFSF9 TRPM7 OSBPL7 MTERF2 AKAP17A TMEM94 SPEN PRICKLE1 IRF2BP2 SLC30A1 AKIP1 IFT38 POLR3C ERN1 CSRNP1 NUS1 IL12A IQCC B3GALT2 WDR88 CD276 BRPF3 ARC TMX4 CHRDL2 IPO7 ATP1A2 BOD1 RLIM LPIN2 RND3 ITPRIP JUNB CYTH2 EDNRB MAFF CRKL CACYBP YWHAG MAX ZBTB43 KCNE4 TSC22D2 PPP1R3C TBX19 PITHD1 ZFX AK6 AMER2 UBC ZNF84 SEC16A ACBD4 SAMD8 MIS12 PIK3IP1 KEAP1 CDKN2AIP ABL2 DOC2B SOX18 TAF7 PTK2B CCDC127 FANCF PIM3 HSPA8 HSPD1 AHR CNTD1 MAP4K5 SSH1 PTPA ZCCHC14 UBE2B FBXL22 CGAS ALG2 WAC NPC1 TRIM46 PLA2G4A METTL17 CHKA IPMK MYO7A BORCS8 SOX13 ZDHHC24 SYT15 SLC35E1 ZNF317 PNPLA8 GCLM FAXDC2 CAPN5 KRT80 TP53RK CD53 DCAF16 EHMT2 ZNF620 RANBP3L PPP1R3B PIWIL4 CDH20 ZNF574 CHI3L2 VMAC ZNF485 SLC3A2 SOX30 TENT4A SUGT1 MISP BRICD5 UPF3B RIT1 CNTFR PPP1R12B FOXN2 CREBRF PRDM2 CDC37L1 TFG MEF2A MRPL18 UBAP1 AHCTF1 CCDC9 SOD1 POLG CKS2 RNF168 LIN52 SPACA6 NUAK1 HAPSTR1 NEK3 TGIF2 KLHL21 ZSCAN2 DNAJB9 CYSRT1 MTIF2 ZNF275 PPM1J USP31 UGDH PPP1R15B RNF19B ATP6V0B NOP58 SERTAD4 PLEKHB1 SLC39A14 APPBP2 CEP131 NAA50 OTUD1 PPP4R3A HMOX1 HCAR1 FSCN3 E2F7 OR10A6 SLC23A3 CYP1B1 USPL1 TCP11 HSPE1 ARL8B HIPK2 KCNA2 WNK2 AFF4 TKT GGACT PXMP4 TRIM23 C8orf48 ANKLE2 NR4A3 TF MAEA TXN ORC6 C14orf132 HEXIM2 SAMD4B TCP1 GPR158 TTC8 PFAS DNAH9 ZNF598 CRK FEM1C TBXA2R ZBED3 BACH1 CAPS PHF13 SPDYE5 DUSP11 UBAP2L TBC1D15 UPF2 ZNF404 NR2F1 TSC1 BAG5 GZF1 RBM45 CCDC138 MOB2 GPR146 KDM6B EID2B RNF150 ZNF534 C1orf74 TMEM231 FNIP1 APOLD1 TRERF1 CCDC154 PPP1R18 RAE1 NUFIP2 NAT10 NXPH3 ZNF215 BNIPL KANSL2 PANK2 HNRNPF CORO7 FOXK2 DUSP1 ZNF618 DNAH7 SUOX RAPGEF5 OTULIN GPATCH2L ZNF30 NFIL3 GNRH1 GNL2 POLR2C FLCN DHFR2 PNMA8B CPSF6 DIS3L CC2D1A TEX30 EIF3J ETS2 GPRIN2 ZNF460 BRD4 PDXDC1 TSPYL2 BAZ1A CHORDC1 ALKBH5 YY1 ZBTB5 PDLIM7 COBL FBXO33 ETF1 OSBPL2 TBX3 AGO1 ARHGAP27 TOR1AIP1 CCT2 ANKRD36B PHF1 STAT5A SLC2A11 FAM53C CDR2 SETD4 NOLC1 SF1 WEE1 SACS SPATA7 NDRG1 SYS1 TMEM268 PCYT1B WDR26 GSR SLC7A9 GSDMB ACOT2 PCK2 ECPAS NXF1 KLHL24 NUP153 SCUBE2 COQ10B RFXAP TBXAS1 GFAP MYO18A MEX3B ADAM8 RNF43 STUM GAD2 NPR2 RAB1A DMAP1 LSM10 ZNF526 OSER1 SWAP70 VCPKMT BCAS1 NOG RBBP6 SACM1L PPFIA4 AMOTL2 SPAG9 RNF111 RAB11FIP4 ARL5B JOSD1 SNX16 LRFN1 SMNDC1 DNASE1L2 TOP3A SLC25A33 ANKRD36 SGK1 TRPT1 ZNF658 IL6R SMAD4 WDR33 HSPE1-MOB4 ZBTB26 VPS26C HSPA1A IKZF5 ATF2 WIPI1 CHST2 CCDC184 GPC2 SLC9A9 PPM1N CORO2A RNF145 SPDYE2 KCMF1 ARMCX3 PDIA4 PARP2 HSP90AB1 E2F6 SPON1 RNF24 CNTRL CNBP SELENOK KITLG SIAH2 OXLD1 PHF23 ATP6V1B2 PPOX GPM6B TENT5C GNB3 SELENOS MACO1 IFT70A UBALD2 CLCN6 ACBD3 ZFAND5 SKP2 DNA2 CCDC180 KIAA0513 SGSM3 HRCT1 NFKBIB RGS9BP DBT TRIM66 KANSL1L IKZF4 TET1 PPP1R15A DLX3 CCDC62 NAT14 SLC7A4 SAMD13 AIF1 KIF1B ACP6 STIP1 PPP1CB SNX22 ZMYM3 ETV6 PLPP6 COL20A1 KLHL26 PLEKHA2 C10orf88 MAP10 MAGED4 RNMT NAPSA IFT70B DNAJA4 GNL3 C1QL1 CRYL1 SGSM1 CCDC71L XPA DERL2 NXPE3 ZNF792 ACADSB USP38 DNTTIP2 AGO2 ZNF473 DONSON TTC12 SYVN1 GOLGA8R SNORC ADPRHL1 SPATA6 NR4A1 ALAS1 E2F3 PTGS2 NPIPB5 TUBGCP5 AMMECR1L ID3 RAB35 LOC128125822 UBIAD1 LFNG CDKN1A KCTD21 CLDND1 NBEAL2 ELF4 PHLDB2 STPG3 PTP4A3 SRP68 TUBG2 IFT56 TTLL7 C8orf58 PRMT7 GOLPH3 PLGLB2 LACTB H6PD CEL EIF4EBP2 CSRNP3 VPS37A PPP3CC ING1 CRYM FNBP4 GJC1 DHX34 SH3TC2 MRNIP ARHGEF26 PHF21A ARHGEF37 KDM5B SMAD3 DR1 AKAP7 NBPF19 FAM222A GPBP1 UBE2D3 CHN1 YTHDF3 PRDM6 VWA5A AGFG1 RTKN PRPF40B INAVA CTNNA2 RTL1 GLIPR2 POLR3E ARMCX5 DPYSL5 FAM43A HTR2B DLG3 ZBTB7A BTBD7 SS18L1 OSBP UBQLN2 SLC17A5 FBXL12 LZTS1 STPG4 PPP3R1 NAE1 PRMT2IP ZNF514 TFB2M UTP18 ITPRIPL2 ERBB3 CEBPB SIX1 SORCS1 ENTPD7 HSPH1 SLC25A25 GPR180 AVL9 MAPK14 SEC24A ZNF491 VCPIP1 CCDC93 LRRC20 BHLHE40 DEDD2 BANP RAB5A JMJD6 EIF1 GNPDA1 NIPA1 SYNJ2BP EIF3A SMN1 BBS10 CIRBP ZXDB WDR81 COLEC12 CD7 AMDHD2 FEM1B ACSS3 LATS2 ARL6IP1 ZNF827 ZNF550 OSGIN1 RGPD6 TMEM263 COL9A1 CCDC87 OR1F1 SUFU STAM UBE2G1 ST13 CNOT4 SKA1 MVB12B KIF5A MAP1S ID1 GORASP2 RAN UFM1 SDF2L1 ARFGAP1 ZBTB21 KHDC4 CEP104 NGFR CLDN12 TTYH2 H2AX SACK1G CCT6A TMEM234 ZNF565 FLVCR1 MIA2 PITPNB YTHDC1 CCDC89 BRPF1 GNA13 ATP13A3 ZNF662 SPATA13 PAQR8 CRIPT QRFP AEN TMF1 SFPQ ABHD2 FPGT-TNNI3K DDX3X RIPOR2 TMEM39A MPHOSPH10 RBM14 TGIF1 ARHGAP20 L3MBTL1 SERP1 BTF3L4 KLF16 DUSP16 SLC41A2 RP2 ARFGAP3 NT5C1A BTG3 CBX7 MXD1 FRY TRIM68 ELK1 FOXI3 PPP1R10 ZNF878 ELOA ULK1 GDF15 ALAD FBXO30 NAB2 CDR2L DNAJC3 UAP1L1 EIF4A3 NCK1 KDM2A TXNIP AHI1 EIF5 ADNP2 PAK2 NRIP2 PPM1D RNF152 DNAJC2 TLCD3A TESK1 NUP98 NUP58 ANKRD27 CBLB PIP4P1 ADRA1B NHLH1 TRA2B CYB561D1 HECW2 SIRT3 SALL2 SYT15B COG2 COPB1 TRAF6 PABPC5 GPX3 PNLDC1 BBS2 TIGD5 TBC1D2 ZNF331 SIRT7 RIMKLB RDH5 TMEM53 NGF GOLGA4 IRF2BPL MED26 BRD2 RIOK3 TOR1AIP2 POLR3GL ABCC9 UBALD1 IKBKE IFRD1 STC2 MCHR1 RBM39 KCNJ8 ACCS SMAD7 LOC122539214 GPR75 SLBP DRC4 MSANTD7 PRMT6 PPRC1 SOWAHA PRDM4 EREG DUSP10 SPINDOC SUCO PNMA8C LEMD3 VWA8 FCSK LAMTOR3 ZFAND2A ZNF879 PIK3R3 CCNG2 DIPK1C CLN8 TMED5 SETD5
